Gene lists read by software from the paper's tables and supplementary files (Rummagene). Names were converted to human gene symbols, whatever the organism studied; row order is not kept.

Genes (8): ABCB1, BCL2, BIRC5, EZH2, HIF1A, KRAS, MCAM, RELA
Column: nanomaterials-11-02467.nxml--siRNA
Caption: Collectively, these results demonstrate the effectiveness of liposomal co-delivery system as an anticancer therapy. **Table 4**  Summary of co-delivery of small molecule drug and siRNA by liposomes for cancer therapyHIF1ASTAT3BCL2VIMBIRC5

Genes (5): BCL2, BIRC5, HIF1A, STAT3, VIM
Column: nanomaterials-11-02467.nxml--siRNA_Target

Paper: PMC8540385
